Gene lists read by software from the paper's tables and supplementary files (Rummagene). Names were converted to human gene symbols, whatever the organism studied; row order is not kept.

Genes (495): AAAS, ABCA13, ABCA5, ABCB5, ABCC1, ABCC2, ABCC3, ABCC6, ABI3BP, ABT1, ABTB3, ACOX1, ADAMTS19, ADGB, ADH5, AFF3, AKAP7, ALDH3B2, ALKBH5, ALKBH8, ALPK2, AMER3, AMMECR1L, AMPD1, ANK3, ANKDD1B, ANKRD12, ANKRD62, ANKUB1, ANO7, APLN, APOA4, AREL1, ARHGAP1, ARHGAP42, ARHGEF10, ARMH4, ART3, ASPRV1, ATAD1, ATP10B, ATP1B1, ATP2C2, ATP8A2, B4GALT6, BAG3, BCAM, BCAT1, BCL2, BET1L, BMF, BNIPL, BOD1L1, BPNT1, BRD8, BTBD16, BTN2A1, C11orf97, C12orf71, C17orf58, C1orf21, C5orf52, CAB39L, CALHM3, CAMTA1, CANT1, CAV1, CAV3, CBY2, CCDC15, CCDC186, CCDC38, CCDC97, CCHCR1, CCNC, CCND2, CCNP, CD200, CD68, CD86, CDH11, CDHR5, CEBPA, CEP192, CEP89, CETP, CFAP90, CFB, CFHR4, CHKA, CHST3, CHST5, CIMAP3, CIMIP6, CKAP2L, CLCN7, CLDN5, CLPS, CNDP2, CNNM1, CNP, COA7, COL18A1, COL27A1, COL28A1, COL2A1, COL7A1, COMMD2, CPLX2, CPLX4, CR2, CRACR2A, CRHR1, CRTC1, CRYBG1, CSF1R, CST7, CX3CR1, CYP1B1, CYP24A1, CYP2C8, CYP2D6, CYP2W1, DAB2IP, DAGLB, DAZL, DCLRE1C, DCTD, DDX17, DDX51, DDX60, DGCR8, DHRS1, DLGAP2, DMD, DNAH11, DNAH12, DNAH14, DNAH5, DNAH9, DNAJC15, DOP1A, DPYD, DUSP23, DYNLT5, DZIP1, EFCAB6, EIF4EBP2, ENGASE, EPDR1, EPSTI1, ERAP2, ERCC4, ERLIN1, ERP44, ERVMER34-1, ERVV-2, ETFA, EXO1, EZR, F9, FAM171B, FAM184B, FAT1, FBLN7, FFAR2, FGA, FHAD1, FLT3LG, FMN1, FRZB, FUT2, GABRR2, GARIN5B, GBF1, GFY, GLE1, GNAL, GPBAR1, GPR85, GPX1, GRM6, GUCA2A, H1-1, H3-5, HDLBP, HELZ, HEPH, HFM1, HHIPL1, HLA-A, HLA-C, HLA-DQA1, HLA-DQA2, HLA-DQB1, HLA-DQB2, HLA-DRB1, HLA-DRB5, HMMR, HNF4G, HSPBAP1, HTR2A, HUS1, ICA1, IFT80, IGDCC4, IGFN1, IL10, IL20RA, IL34, IL37, IL4R, IQCE, IQSEC2, IRF1, ISOC1, ISX, ITGAM, KATNIP, KCNQ3, KLF17, KLHL21, KLHL26, KLKB1, KLRF2, KRCC1, KRT5, KRT79, L1TD1, LAMA3, LCNL1, LHB, LIG4, LIPA, LOC400499, LPIN2, LRBA, LRP10, LRRC55, LRRN2, LRTM3, LSM14A, LYAR, MANSC4, MAP1A, MAP2K7, MB, MBL2, MCCD1, MKI67, MKRN2, MKS1, MMP10, MMP27, MOCOS, MORN2, MPO, MROH2A, MRPL38, MRPL9, MTCH2, MTRR, MUC16, MUC19, MUC22, MUCL3, MUS81, MXD1, MYADM, MYBPC3, MYH15, MYO16, MYO1E, MYO3A, MYRFL, NAT2, NNT, NOP2, NOP9, NPC1, NRG1, NRSN1, NUP133, NXT2, OAZ3, ODAD2, OR12D3, OR2B11, OR51B6, OR5T2, OR6C74, OSBPL11, OTOG, P2RX1, PACS1, PAPLN, PAQR8, PAX6, PCARE, PCK1, PDGFRB, PDIA2, PEPD, PER2, PEX26, PEX6, PFKM, PGLYRP4, PKD1, PKNOX1, PLA2G4C, PLA2G4D, PLD5, PLEC, PLEKHG1, PLET1, PLSCR4, PLSCR5, PLXND1, POLE, POM121L2, PRDM6, PRICKLE1, PRKACA, PRKCSH, PRR36, PRRT4, PRSS41, PRSS56, PSMD14, PSMD5, PSRC1, PTGES3, PTPN13, PVR, RAB11FIP3, RAB19, RAB30, RAX, RC3H2, RCL1, RERGL, RGS11, RHBDD1, RHCE, RHCG, RNF175, RNF213, RNF26, RNF39, ROS1, RYR3, S100PBP, SAPCD2, SDK1, SEC14L6, SERPINA5, SERPINE1, SFRP1, SFTA2, SFTPC, SGCG, SGIP1, SHANK3, SHROOM3, SI, SIGLEC12, SIRPD, SLC10A6, SLC15A5, SLC17A3, SLC25A13, SLC27A1, SLC2A4, SLC35B2, SLC35C1, SLC37A3, SLC5A11, SLC9A9, SLCO1A2, SLIT2, SMARCA2, SMC5, SMCO2, SMG6, SPATA21, SPATA22, SPATA2L, SPATA31F1, SPATA7, SPCS3, SPEG, SPIN1, SPRY2, SPTBN5, SRGAP1, ST8SIA1, STARD9, STAT1, STK24, STON2, SULF1, SUN5, SV2A, SVEP1, TAGLN3, TBC1D16, TCHH, TCL1B, TEP1, TGFBR1, THSD4, THUMPD3, TIPIN, TJP2, TLR5, TMEM132C, TMEM132D, TMEM217, TMEM221, TMEM89, TMPRSS12, TNFAIP2, TNFRSF14, TNFRSF1B, TNNI1, TNS3, TOLLIP, TOPAZ1, TP53RK, TPCN1, TRAF6, TRIM31, TRMT9B, TRPC4, TRPM1, TRPM3, TSHR, TSPAN18, TTLL12, TTLL2, TTR, TUBB1, TXNDC16, UBTD2, UCP2, UMODL1, UNC119, UNC13B, UPF2, UQCRC2, USF1, USP20, USP31, VANGL1, VARS2, VIT, VSIG10, VSIG4, VWA2, VWDE, WDFY4, WDR17, WDR35, WDR64, WFDC5, WNK1, WNT5B, WRN, XG, XK, ZBED5, ZBTB45, ZBTB8A, ZC3H7A, ZCCHC14, ZCWPW1, ZFP62, ZFR2, ZHX3, ZIC5, ZNF282, ZNF396, ZNF407, ZNF439, ZNF445, ZNF467, ZNF475, ZNF568, ZNF569, ZNF573, ZNF594, ZNF623, ZNF766, ZNHIT1
Column: Table_2.XLSX-Suppl_Table2-Unnamed_4
Caption: ME/CFS cohort were also scored using the Combined Annotation Dependent Depletion algorithm (CADD) (12) (**Supplementary Table 2**)  Click here for additional data file

Genes (501): AAAS, ABCA13, ABCA5, ABCB5, ABCC1, ABCC2, ABCC3, ABCC6, ABI3BP, ABT1, ABTB3, ACOX1, ADAMTS19, ADGB, ADH5, AFF3, AKAP7, ALDH3B2, ALKBH5, ALKBH8, ALPK2, AMER3, AMMECR1L, AMPD1, ANK3, ANKDD1B, ANKRD12, ANKRD62, ANKUB1, ANO7, APLN, APOA4, AREL1, ARHGAP1, ARHGAP42, ARHGEF10, ARMH4, ART3, ASPRV1, ATAD1, ATP10B, ATP1B1, ATP2C2, ATP8A2, B4GALT6, BAG3, BCAM, BCAT1, BCL2, BET1L, BMF, BNIPL, BOD1L1, BPNT1, BRD8, BTBD16, BTN2A1, C11orf97, C12orf71, C17orf58, C1orf21, C5orf52, CAB39L, CALHM3, CAMTA1, CANT1, CASP12, CAV1, CAV3, CBY2, CCDC15, CCDC186, CCDC38, CCDC97, CCHCR1, CCNC, CCND2, CCNP, CD200, CD68, CD86, CDH11, CDHR5, CEACAM20, CEBPA, CEP192, CEP89, CETP, CFAP90, CFB, CFHR4, CHKA, CHST3, CHST5, CIMAP3, CIMIP6, CKAP2L, CLCN7, CLDN5, CLPS, CNDP2, CNNM1, CNP, COA7, COL18A1, COL27A1, COL28A1, COL2A1, COL7A1, COMMD2, CPLX2, CPLX4, CR2, CRACR2A, CRHR1, CRTC1, CSF1R, CST7, CX3CR1, CYP1B1, CYP24A1, CYP2C8, CYP2D6, CYP2W1, DAB2IP, DAGLB, DAZL, DCLRE1C, DCP1A, DCTD, DDX17, DDX51, DDX60, DGCR8, DHRS1, DLGAP2, DMD, DNAH11, DNAH12, DNAH14, DNAH5, DNAH9, DNAJC15, DOP1A, DPYD, DUSP23, DYNLT5, DZIP1, EFCAB6, EIF4EBP2, ENGASE, EPDR1, EPPK1, EPSTI1, ERAP2, ERCC4, ERLIN1, ERP44, ERVMER34-1, ERVV-2, ETFA, EXO1, EZR, F9, FAM171B, FAM184B, FAT1, FBLN7, FFAR2, FGA, FHAD1, FLT3LG, FMN1, FRZB, FUT2, GABRR2, GARIN5B, GBF1, GFY, GLE1, GNAL, GPBAR1, GPR85, GPX1, GRM6, GUCA2A, H1-1, H3-5, HDLBP, HELZ, HEPH, HFM1, HHIPL1, HLA-A, HLA-C, HLA-DQA1, HLA-DQA2, HLA-DQB1, HLA-DQB2, HLA-DRB1, HLA-DRB5, HMMR, HNF1B, HNF4G, HSPBAP1, HTR2A, HUS1, ICA1, IFT80, IGDCC4, IGFN1, IL10, IL20RA, IL34, IL37, IL4R, IQCE, IQSEC2, IRF1, ISOC1, ISX, ITGAM, KATNIP, KCNQ3, KLF17, KLHL21, KLHL26, KLKB1, KLRF2, KRCC1, KRT5, KRT79, L1TD1, LAMA3, LCNL1, LHB, LIG4, LIPA, LPIN2, LRBA, LRP10, LRRC55, LRRN2, LRTM3, LSM14A, LYAR, MANSC4, MAP1A, MAP2K7, MB, MBL2, MCCD1, MKI67, MKRN2, MKS1, MMP10, MMP27, MOCOS, MORN2, MPO, MROH2A, MRPL38, MRPL9, MTCH2, MTRR, MUC16, MUC19, MUC22, MUCL3, MUS81, MXD1, MYADM, MYBPC3, MYH15, MYO16, MYO1E, MYO3A, MYRFL, NAT2, NNT, NOP2, NOP9, NPC1, NRG1, NRSN1, NUP133, NXT2, OAZ3, ODAD2, OR12D3, OR2B11, OR51B6, OR5D13, OR5T2, OR6C74, OSBPL11, OTOG, P2RX1, PACS1, PAPLN, PAQR8, PAX6, PCARE, PCK1, PDGFRB, PDIA2, PEPD, PER2, PEX26, PEX6, PFKM, PGLYRP4, PKD1, PKD1L3, PKNOX1, PLA2G4C, PLA2G4D, PLD5, PLEC, PLEKHG1, PLET1, PLSCR4, PLSCR5, PLXND1, POLE, POM121L2, PRDM6, PRICKLE1, PRKACA, PRKCSH, PRRT4, PRSS41, PRSS56, PSMD14, PSMD5, PSRC1, PTGES3, PTPN13, PVR, RAB11FIP3, RAB19, RAB30, RAX, RC3H2, RCC1L, RCL1, RERGL, RGS11, RHBDD1, RHCE, RHCG, RNF175, RNF213, RNF26, RNF39, ROS1, RYR3, S100PBP, SAPCD2, SDK1, SEC14L6, SERPINA5, SERPINE1, SFRP1, SFTA2, SFTPC, SGCG, SGIP1, SHANK3, SHROOM3, SI, SIGLEC12, SIRPD, SLC10A6, SLC15A5, SLC17A3, SLC25A13, SLC27A1, SLC2A4, SLC35B2, SLC35C1, SLC37A3, SLC5A11, SLC9A9, SLCO1A2, SLIT2, SMARCA2, SMC5, SMCO2, SMG6, SPATA21, SPATA22, SPATA2L, SPATA31F1, SPATA7, SPCS3, SPEG, SPIN1, SPRY2, SPTBN5, SRGAP1, SRGAP2, ST8SIA1, STARD9, STAT1, STK24, STON2, SULF1, SUN5, SV2A, SVEP1, TAGLN3, TBC1D16, TCHH, TCL1B, TEP1, TGFBR1, THSD4, THUMPD3, TIPIN, TJP2, TLR5, TMEM132C, TMEM132D, TMEM217, TMEM221, TMEM89, TMPRSS12, TNFAIP2, TNFRSF14, TNFRSF1B, TNNI1, TNS3, TOLLIP, TOPAZ1, TP53RK, TPCN1, TPTE, TRAF6, TRIM31, TRMT9B, TRPC4, TRPM1, TRPM3, TSHR, TSPAN18, TTLL12, TTLL2, TTR, TUBB1, TXNDC16, UBTD2, UCP2, UMODL1, UNC119, UNC13B, UPF2, UQCRC2, USF1, USP20, USP31, VANGL1, VARS2, VIT, VSIG10, VSIG4, VWA2, VWDE, WDFY4, WDR17, WDR35, WDR64, WFDC5, WNK1, WNT5B, WRN, XG, XK, ZBED5, ZBTB45, ZBTB8A, ZC3H7A, ZCCHC14, ZCWPW1, ZFP62, ZFR2, ZHX3, ZIC5, ZNF282, ZNF396, ZNF407, ZNF439, ZNF445, ZNF467, ZNF568, ZNF569, ZNF573, ZNF594, ZNF623, ZNF766, ZNHIT1
Column: Table_2.XLSX-Suppl_Table2-Unnamed_6
Caption: ME/CFS cohort were also scored using the Combined Annotation Dependent Depletion algorithm (CADD) (12) (**Supplementary Table 2**)  Click here for additional data file

Genes (43): AAAS, ADAMTS19, ANKDD1B, AREL1, ARHGAP42, ARMH4, ART3, BCAM, C11orf97, C5orf52, CPLX2, CRACR2A, CYP2A6, CYP2D6, DDX51, FGA, GPBAR1, HLA-A, HLA-C, HLA-DQA1, HLA-DRB1, HUS1, LHB, MORN2, MTCH2, MUC19, MYBPC3, OTOG, PEX6, PLA2G4D, PLD5, PPHLN1, PRICKLE1, PRRT4, PRSS41, PRSS56, SLC25A13, SLC35B2, SULF1, TPTE, VARS2, ZBED5, ZNHIT1
Column: fped-07-00206.nxml--Gene
Caption: 10% most harmful, and C-scores above 20 indicate the 1% most deleterious substitutions (12). **Table 1**  50 most frequent deleterious SNPs in ME/CFS cohort compared to reference cohortGPBAR1HLA-CBCAMAAASFGASLC25A13MYBPC3PEX6CYP2D6HLA-DRB1PLA2G4DCYP2A6DDX51LHBHLA-ATPTEHLA-DQA1C6orf183C14orf37EFCAB4BPLD5MUC19ARHGAP42ADAMTS19LINC01171ANKDD1BZBED5CTC-441N14.4SLC35B2PRSS41OTOGMTCH2SULF1ART3PPHLN1PRICKLE1VARS2MORN2AC007956.1AREL1PRRT4HUS1PRSS56C5orf52ZNHIT1CPLX2

Paper: PMC6542994
